Paper: PMC8009874
Source: Rummagene, which extracts columns of genes from supplementary tables. Genes are given as human symbols even where the study used another organism, and not in the table's order.

Column: 41598_2021_86200_MOESM5_ESM.csv--genes
Caption: with increased sex bias were the same genes with increased platform bias (Supplementary Data **S4**)  Supplementary Information 5
Genes (591): ABCB7 ABCD1 ACE2 ACOT9 ACSL4 ACTRT1 ADGRG2 ADGRG4 AFF2 AGTR2 AIFM1 AKAP14 AKAP17A AKAP4 ALAS2 ALG13 AMELX AMER1 AMMECR1 AMOT ANOS1 AP1S2 APEX2 APLN APOO APOOL AR ARAF ARHGAP36 ARHGAP4 ARHGAP6 ARHGEF6 ARHGEF9 ARL13A ARMCX1 ARMCX2 ARMCX3 ARMCX4 ARMCX5 ARR3 ARSD ARSF ARSH ARX ASB11 ASB12 ASB9 ASMT ASMTL ATG4A ATP11C ATP1B4 ATP2B3 ATP6AP1 ATP6AP2 ATP7A ATRX AVPR2 AWAT1 AWAT2 BCAP31 BCOR BCORL1 BEND2 BEX3 BEX5 BGN BMP15 BMX BRCC3 BRS3 BRWD3 BTK C1GALT1C1 CA5B CACNA1F CAPN6 CASK CCDC120 CCDC160 CCDC22 CCNB3 CCNQ CD40LG CD99 CD99L2 CDK16 CDKL5 CENPI CETN2 CFAP47 CFP CHIC1 CHM CHRDL1 CHST7 CITED1 CLCN4 CLCN5 CLDN2 CLDN34 CLIC2 CLTRN CMC4 CNGA2 CNKSR2 COL4A5 COL4A6 CRLF2 CSTF2 CT55 CT83 CTPS2 CUL4B CXCR3 CYLC1 CYSLTR1 DACH2 DCAF12L2 DCX DDX3X DDX53 DGAT2L6 DGKK DHRSX DIAPH2 DKC1 DLG3 DMD DNAAF6 DNASE1L1 DOCK11 DRP2 DUSP21 DUSP9 DYNLT3 EBP EDA EDA2R EFHC2 EFNB1 EGFL6 EIF1AX EIF2S3 ELF4 ELK1 EMD ENOX2 ERAS ERCC6L ESX1 F8 F8A1 F9 FAM120C FAM133A FAM199X FAM3A FAM50A FANCB FATE1 FGD1 FGF13 FGF16 FHL1 FLNA FMR1 FMR1NB FOXO4 FOXP3 FRMD7 FRMPD3 FRMPD4 FTSJ1 FUNDC1 FUNDC2 G6PD GAB3 GABRA3 GABRE GABRQ GAGE10 GATA1 GCNA GDI1 GDPD2 GEMIN8 GJB1 GK GLA GLOD5 GLRA2 GNL3L GPC3 GPC4 GPKOW GPM6B GPR101 GPR119 GPR143 GPR173 GPR174 GPR34 GPR50 GPR82 GPRASP1 GPRASP2 GPRASP3 GRIA3 GRIPAP1 GRPR GSPT2 GUCY2F GYG2 H2AP HAUS7 HCFC1 HDAC6 HDAC8 HDX HEPH HMGB3 HNRNPH2 HPRT1 HS6ST2 HSD17B10 HSFX4 HTATSF1 HTR2C HUWE1 IDH3G IDS IGBP1 IGSF1 IKBKG IL13RA1 IL13RA2 IL1RAPL1 IL1RAPL2 IL2RG IL3RA INTS6L IQSEC2 IRAK1 IRS4 ITGB1BP2 ITM2A JADE3 KCND1 KCNE5 KDM5C KDM6A KIAA1210 KIF4A KLF8 KLHL13 KLHL15 KLHL34 L1CAM LAGE3 LAMP2 LANCL3 LAS1L LDOC1 LHFPL1 LONRF3 LPAR4 LRCH2 LUZP4 MAGEB17 MAGED1 MAGED2 MAGEE2 MAGIX MAGT1 MAMLD1 MAOA MAOB MAP3K15 MAP7D2 MAP7D3 MBNL3 MBTPS2 MCF2 MCTS1 MECP2 MED12 MED14 MID1 MID1IP1 MID2 MMGT1 MORC4 MORF4L2 MOSPD1 MOSPD2 MPC1L MPP1 MSL3 MSN MTCP1 MTM1 MTMR1 MTMR8 MXRA5 NAA10 NALF2 NAP1L2 NAP1L3 NDP NDUFA1 NDUFB11 NEXMIF NHS NKAP NKRF NLGN3 NLGN4X NONO NOX1 NR0B1 NRK NSDHL NUP62CL NXT2 NYX OCRL OFD1 OGT OPHN1 OPN1LW OTC OTUD5 OTUD6A P2RY4 P2RY8 PABPC1L2B PABPC5 PAK3 PASD1 PBDC1 PCDH11X PCDH19 PCSK1N PCYT1B PDHA1 PDK3 PDZD11 PDZD4 PFKFB1 PGK1 PGRMC1 PHEX PHF6 PHF8 PHKA1 PHKA2 PIGA PIM2 PIN4 PIR PJA1 PLAC1 PLCXD1 PLP1 PLP2 PLS3 PLXNA3 PLXNB3 PNCK PNMA3 PNMA6F PNPLA4 POF1B POLA1 PORCN POU3F4 PPEF1 PPP1R3F PPP2R3B PQBP1 PRAF2 PRDX4 PRICKLE3 PRKX PRPS1 PRPS2 PRR32 PRRG1 PRRG3 PSMD10 PTCHD1 PUDP PWWP3B RAB33A RAB39B RAB9A RAB9B RAI2 RAP2C RBBP7 RBM10 RBM3 RBM41 RBMX RBMX2 RENBP REPS2 RGN RIBC1 RIPPLY1 RLIM RNF113A RNF128 RP2 RPGR RPL10 RPL36A RPL39 RPS4X RPS6KA3 RPS6KA6 RRAGB RS1 RTL3 RTL4 RTL5 RTL9 SASH3 SAT1 SATL1 SCML1 SCML2 SERPINA7 SH2D1A SH3BGRL SH3KBP1 SHOX SHROOM2 SHROOM4 SLC10A3 SLC16A2 SLC25A14 SLC25A43 SLC25A5 SLC25A53 SLC25A6 SLC35A2 SLC38A5 SLC6A14 SLC6A8 SLC7A3 SLC9A6 SLC9A7 SLITRK2 SMARCA1 SMC1A SMIM9 SMPX SMS SNX12 SOWAHD SOX3 SPIN4 SPRY3 SRPK3 SRPX SRPX2 SSR4 STAG2 STARD8 STK26 STS SUV39H1 SYAP1 SYN1 SYP SYTL4 SYTL5 TAB3 TAF1 TAF7L TAF9B TBC1D25 TBC1D8B TBL1X TBX22 TCEAL1 TCEAL2 TCEAL4 TCEAL5 TCEAL6 TCEAL7 TCEAL8 TCEAL9 TCEANC TEN1 TENM1 TENT5D TEX11 TEX13A TEX13B TEX28 TFE3 TGIF2LX THOC2 TIMM17B TIMM8A TIMP1 TKTL1 TLR7 TLR8 TMEM164 TMEM185A TMEM187 TMEM255A TMEM35A TMEM47 TMLHE TMSB4X TNMD TRAPPC2 TREX2 TRPC5 TRPC5OS TSC22D3 TSPAN6 TSPAN7 TSPYL2 TSR2 TXLNG UBA1 UBE2A UBL4A UBQLN2 UPF3B UPRT USP11 USP26 USP27X USP51 USP9X UTP14A UXT VAMP7 VBP1 VEGFD VGLL1 VMA21 VSIG1 VSIG4 WAS WDR13 WDR44 WDR45 WNK3 WWC3 XG XIAP XK XKRX XPNPEP2 YIPF6 YY2 ZBED1 ZBTB33 ZC3H12B ZC4H2 ZCCHC12 ZCCHC13 ZCCHC18 ZDHHC15 ZDHHC9 ZFX ZIC3 ZMAT1 ZMYM3 ZNF157 ZNF182 ZNF185 ZNF275 ZNF280C ZNF41 ZNF449 ZNF630 ZNF674 ZNF711 ZNF75D ZNF81 ZRSR2 ZXDB

Column: 41598_2021_86200_MOESM1_ESM.docx-2-NCBI; 41598_2021_86200_MOESM1_ESM.docx-3-NCBI
Caption: quality trimming, and PCR duplicate removal, the average percentage of reads uniquely mapped was 8**2**  Supplementary Information 1
Genes (10): AMELX DDX3X EIF1AX EIF2S3 KDM5C KDM6A TXLNG UBA1 USP9X ZFX

Column: 41598_2021_86200_MOESM6_ESM.xlsx-99LivesExome41_2020__1000bp_-_K-Gene_Names
Caption: degeneration (KIF3B26) and Persian progressive retinal degeneration (AIPL117), hydrocephalus (GDF727), and others (Supplementary Data **S5**)  Supplementary Information 6
Genes (20): AIPL1 ATP7B CEP290 CYP27B1 F12 GDF7 GRHPR HR KIF3B KIT KRT74 LVRN MLPH PKLR SLC3A1 TAC3 TYR TYRP1 UROS ZFX

Column: 41598_2021_86200_MOESM6_ESM.xlsx-99LivesExome41_2020__1000bp_-_K-Gene_Names_1
Caption: degeneration (KIF3B26) and Persian progressive retinal degeneration (AIPL117), hydrocephalus (GDF727), and others (Supplementary Data **S5**)  Supplementary Information 6
Genes (22): AIPL1 ASIP ATP7B CEP290 CYP27B1 F12 FGF5 GDF7 GRHPR HES7 HR KIF3B KIT KRT71 LVRN MLPH PKLR TAC3 TYR TYRP1 UROS ZFX

Column: 41598_2021_86200_MOESM4_ESM.csv--Gene
Caption: these outliers, the top 50 outlier genes were selected for further analysis (Supplementary Data **S3**)  Supplementary Information 4
Genes (29): ALDH1L1 AP1S2 CCDC71L CCNA2 CDK16 DDX3X DNAJC10 EEF1A1 EIF1AX EIF2S3 FAM186A FAM3C FDPS GPR160 KDM5C KDM6A MBTPS2 OFD1 POU5F1 PPFIA4 RPS23 SNU13 TLR8 TNC TXLNG UBA1 USP9X ZFX ZNF135

Column: 41598_2021_86200_MOESM2_ESM.xlsx-Cat_Exome41_-_felCat_Fcat22622-Gene_Names
Caption: with a range of 76 × to 458 × (Supplementary Table 2, Supplementary Data **S1**)  Supplementary Information 2
Genes (430): A1BG A3GALT2 ABCA6 ABCB5 ABCC10 ABCC6 ACHE ACOX3 ACSL6 ADAD2 ADGRF4 ADGRG6 ADGRV1 ALDH16A1 ALKAL1 ALPK1 AMIGO2 ANGEL1 ANKS1A ANOS1 ANXA6 AP3M2 APOA5 ARAP3 ARFGAP3 ARFGEF3 ARHGAP21 ARHGAP26 ARHGAP32 ARHGEF15 ARID1A ARMH4 ASCL3 ASPM ATG4D ATM ATRNL1 BBS4 BCAS1 BHMT BRAF BTBD8 BUD13 BZW2 C11orf65 C2CD3 CA5A CACNA1E CASP9 CATSPER2 CBFA2T3 CCDC112 CCDC149 CCNDBP1 CDC25C CDC42EP1 CDK5RAP2 CENPE CENPL CEP135 CEP162 CEP164 CFAP43 CFAP52 CFAP58 CHRNA10 CLASP2 CLCF1 CLEC20A CLN6 CLXN CLYBL CMYA5 COL6A1 COLQ CORO2A CRACD CRYBG3 CSAD CSDC2 CSPG4 CTSG CTTNBP2 CWF19L2 CXXC4 CYP27A1 CYP4V2 DDX55 DENND3 DGKG DHX34 DLGAP3 DNAH10 DNAH3 DNAH9 DPP6 DPYSL4 DRC1 DTX2 DYNC2I1 ECT2L EGFL7 EHMT1 EIF2B1 EMC10 EN2 ENPP6 ENTPD5 EP400 EPHA2 EPHA8 EPHX4 ERAL1 EREG ESCO2 ETFB ETV3L EVC2 EXD3 EXOSC2 FAM131B FAM229A FASTKD2 FAT2 FBN3 FBXO43 FBXO5 FETUB FGD3 FGF12 FHOD3 FKBPL FLT4 FNIP1 FOLR1 FYB2 GABRR3 GALNT6 GARIN5A GCN1 GEN1 GLCCI1 GLIPR1L2 GLRA1 GPLD1 GPSM2 GPX6 GRHL1 GRM2 HARBI1 HAUS5 HBS1L HCRTR1 HDAC9 HELZ HFE HFM1 HHAT HHEX HID1 HMCN2 HPS1 HSPA9 IARS1 ICMT IDO1 IFT25 IFT80 IGF1R IGF2R IL17RE IL1R2 IL23R IL36R ILDR1 IMP3 INPP5F IRGQ ITGA11 ITGA3 JAK3 KALRN KAZALD1 KDM5A KDM6B KIAA0513 KIAA1217 KIF20B KIF7 KIT KLHL26 KPNA1 KRT24 KRT26 KYAT3 LAMA4 LAMP3 LEPROT LIMCH1 LIN7A LIPE LMF1 LRFN2 LRPAP1 LRRC45 LTBP2 LY9 MACF1 MAP4K4 MBTPS2 MC5R MCF2L2 MCOLN1 MDN1 MED25 MEGF8 MEIKIN MGRN1 MINAR2 MIXL1 MLIP MPHOSPH9 MPL MROH8 MTCL1 MTRF1L MYH14 MYO3A MYOZ3 MYRFL NAV3 NEK1 NFASC NHLRC1 NKX3-2 NNMT NOD2 NOL8 NOM1 NOS2 NPHP4 NSMAF NT5DC1 NUDT19 NUP58 NYAP1 NYNRIN OBSL1 ODAD2 OGFOD2 OPLAH OR10A6 OR2A12 OR2A14 OR2W3 OR51B5 OR5AC2 OR5K3 OR6M1 OTOP3 PAAF1 PAH PALD1 PANK1 PAPPA PARP15 PAXIP1 PCDHB16 PCLO PDCD6IP PDE1B PDHX PDZD9 PER1 PKD2 PLA2G3 PLEKHA4 PLEKHG1 PNKP PNLIPRP3 PNPLA7 POLR2B POLR3E POMT1 POR PPCDC PRIMPOL PRKDC PRR12 PRR3 PRTFDC1 PTPDC1 PTPN6 PTPRB PXN PZP RACGAP1 RAD18 RAD9A RAI1 RALGPS1 RASGEF1B RASGRF1 RASSF5 RDH8 RECQL5 RERE RGS22 RHPN2 RICTOR RILPL1 RNF213 RNPEP RP1 RPF1 RPUSD1 RRP12 SACK1A SAMHD1 SAPCD2 SAXO6 SEC24B SEL1L3 SFXN3 SH2B3 SH3RF2 SHROOM1 SIPA1L3 SLC16A5 SLC22A14 SLC25A6 SLC2A10 SLC2A8 SLC35C1 SLC36A3 SLC6A7 SLC8A2 SLC9C1 SMAD7 SMARCAL1 SORL1 SP2 SPATA2 SPEG SPI1 SPMIP4 SPMIP7 SPTBN4 SPTBN5 SQLE SRCIN1 SRFBP1 STAT2 STIM2 STK11IP STK36 STK38 STKLD1 STX1A SYNPO2L SYNRG TACR3 TARS3 TAS1R1 TBC1D5 TBP TDP1 TEKT2 TERF1 TET1 TEX48 TGM3 THNSL1 TJP1 TLR10 TM7SF3 TMC7 TMEM128 TMEM132A TMEM178B TMEM245 TMEM270 TMEM59L TMEM71 TMF1 TMPRSS7 TNXB TOR2A TPCN2 TPMT TRAK1 TRIM21 TRIM5 TRIM66 TRIM75 TRMT44 TROAP TSPEAR U2AF2 UBQLN3 USF3 USP14 VPS45 VPS72 VSIG10L VTN VWA3A VWA5B1 VWDE WDR17 WDR19 WHAMM ZBED3 ZC3H13 ZC4H2 ZCCHC14 ZNF18 ZNF263 ZNF296 ZNF396 ZNF536 ZNF555 ZNF572 ZNF618 ZNF703 ZP2 ZSCAN12 ZSCAN23 ZSCAN31 ZSCAN9

Column: 41598_2021_86200_MOESM2_ESM.xlsx-Cat_Exome41_-_felCat_Fcat22622-Gene_Names_1
Caption: with a range of 76 × to 458 × (Supplementary Table 2, Supplementary Data **S1**)  Supplementary Information 2
Genes (452): A1BG A3GALT2 ABCA6 ABCB5 ABCC10 ACHE ACOX3 ACSL6 ADAD2 ADAMTS13 ADGRE2 ADGRF4 ADGRG6 ADGRV1 AHR ALDH16A1 ALDH3B1 ALG1 ALG10 ALKAL1 ALPK1 AMIGO2 ANGEL1 ANKS1A ANXA6 AP3M2 APOA5 ARAP3 ARFGAP3 ARFGEF3 ARHGAP21 ARHGAP26 ARHGAP32 ARHGEF15 ARHGEF40 ARID1A ARPC2 ASCL3 ASIC5 ASPM ATG4D ATM ATRNL1 BBS4 BCAS1 BHMT BRAF BUD13 BZW2 C2CD3 C2CD4B CA5A CACNA1E CATSPER2 CBFA2T3 CCDC112 CCDC13 CCDC149 CCDC57 CCNDBP1 CDC25C CDC42EP1 CDH23 CDK5RAP2 CENPE CENPL CEP135 CEP162 CEP164 CFAP43 CFAP52 CFAP57 CFAP58 CHRNA10 CHSY3 CHTF18 CLASP2 CLCF1 CLEC20A CLN6 CLXN CLYBL CMYA5 COL14A1 COL18A1 COL6A1 COLQ CORO2A CRACD CRYBG3 CSAD CSDC2 CSPG4 CTTNBP2 CWF19L2 CXXC4 DCHS2 DENND3 DGKG DHX34 DLGAP3 DNAH10 DNAH11 DNAH3 DNAH9 DPP6 DPYSL4 DRC1 DTX2 DYNC2I1 ECT2L EGFL7 EHMT1 EIF2B1 EMC10 EN2 ENPP6 ENTPD5 EP400 EPHA2 EPHA8 EPHX4 ERAL1 EREG ESCO2 ETFB ETV3L EVC2 EXD3 EXOSC2 EXPH5 FAM131B FAM229A FAM47E FASTKD2 FBN3 FBXO43 FBXO5 FETUB FGD3 FGF12 FHAD1 FHOD3 FKBPL FLT4 FMN2 FNIP1 FYB2 GABRR3 GALNT6 GARIN5A GCN1 GEN1 GLCCI1 GLIPR1L2 GLRA1 GPLD1 GPSM2 GPX5 GPX6 GRHL1 GRM2 HARBI1 HAUS5 HBS1L HCRTR1 HDAC9 HELZ HFE HFM1 HHAT HHEX HID1 HMCN2 HPS1 IARS1 ICMT IER5L IFT25 IFT80 IGF1R IGF2R IL17RE IL1R2 IL23R IL36R INPP5F IRGQ ITGA11 ITGA3 JAK3 KALRN KAZALD1 KDM5A KDM6B KIAA0513 KIAA1217 KIF20B KIF25 KIF7 KIT KLHL26 KPNA1 KRABD3 KRT24 KRT3 KYAT3 LAMA4 LAMP3 LEPROT LIMCH1 LIN7A LIPE LMF1 LRFN2 LRPAP1 LRRC45 LTBP2 LY9 MACF1 MAP4K4 MBTPS2 MC5R MCF2L2 MCOLN1 MDN1 MED25 MEGF8 MEIKIN MGRN1 MINAR2 MIXL1 MLIP MPHOSPH9 MPL MSH5 MTCL1 MTRF1L MYH14 MYO3A MYOZ3 MYRFL NAV3 NEK1 NEUROD6 NFASC NHLRC1 NKX3-2 NLGN4X NOD2 NOL8 NOM1 NOS2 NPHP4 NSMAF NT5DC1 NUDT19 NUP58 NUP62 NYAP1 NYNRIN OBSCN OBSL1 ODAD2 OGFOD2 OPLAH OTOP3 PAAF1 PAH PALD1 PANK1 PAPPA PARP15 PAXIP1 PCDHB10 PCDHB12 PCDHB16 PCDHB8 PCLO PDCD6IP PDE1B PDHX PDZD9 PER1 PKD2 PKDREJ PLA2G3 PLCG1 PLEKHA4 PNKP PNLIPRP3 PNPLA7 POLR2B POLR3E POMT1 PPCDC PPOX PRIMPOL PRKDC PRNP PRR12 PRR3 PRTFDC1 PTPDC1 PTPN6 PTPRB PVR PXN PZP RACGAP1 RAD18 RAD9A RAI1 RALGPS1 RASGEF1B RASGRF1 RASSF5 RECQL5 RERE RGS22 RHPN2 RICTOR RILPL1 RNASE1 RNF213 RNPEP RP1 RPF1 RPUSD1 RRP12 SAMHD1 SAPCD2 SAXO6 SEC24B SEL1L3 SELENOV SFXN3 SH2B3 SH3RF2 SHROOM1 SIPA1L3 SLC16A5 SLC22A14 SLC25A6 SLC2A10 SLC2A8 SLC35C1 SLC6A7 SLC8A2 SLC9C1 SMAD7 SMARCAL1 SMIM22 SORL1 SP2 SPATA2 SPEG SPI1 SPMIP7 SPSB2 SPTBN4 SPTBN5 SQLE SRCIN1 SRFBP1 SRGAP2 STARD9 STAT2 STIM1 STIM2 STK11IP STK36 STK38 STKLD1 STX1A SYNPO2L SYNRG TACR3 TARS3 TAS1R1 TBC1D5 TBP TCAF2 TDP1 TEKT2 TERF1 TET1 TEX48 TGM3 THNSL1 TJP1 TLR10 TM7SF3 TMC7 TMEM128 TMEM132A TMEM178B TMEM245 TMEM263 TMEM270 TMEM59L TMEM71 TMF1 TMPRSS7 TNXB TOR2A TPCN2 TPMT TRAK1 TRIM21 TRIM5 TRIM66 TRMT44 TROAP TSPEAR U2AF2 UCK1 USF3 USP14 VCAN VPS33B VPS45 VPS72 VSIG10L VWA3A VWA5B1 VWDE WDR17 WDR19 WHAMM ZBED3 ZC3H13 ZC4H2 ZCCHC14 ZNF142 ZNF18 ZNF217 ZNF219 ZNF263 ZNF300 ZNF469 ZNF536 ZNF572 ZNF618 ZNF703 ZSCAN12 ZSCAN18 ZSCAN23 ZSCAN26 ZSCAN31 ZSCAN9 ZZZ3

Column: 41598_2021_86200_MOESM2_ESM.xlsx-Cat_Exome41_-_felCat_Fcat22728-Gene_Names
Caption: with a range of 76 × to 458 × (Supplementary Table 2, Supplementary Data **S1**)  Supplementary Information 2
Genes (135): AAK1 AARS1 ABCA13 ADCY1 ADIG ADORA2A AKT3 ANKRD16 ATP6V1B1 BCKDHB BCO1 BIRC5 C1orf174 C9orf85 CABCOCO1 CACNA1E CAP1 CCDC102B CCT7 CDH19 CFAP97 CIT CITED2 CNNM3 COBLL1 CSRNP1 CTLA4 DENND2A DOP1B DRAM2 DYNC1I2 EARS2 EEF2K EFCAB14 EGR4 EMP2 EPM2A ETAA1 EVC2 EYA2 FAM194C FAM3A FBLN2 FBXO48 FGD5 FGF13 FICD FSD2 FSHR GAB3 GATA2 GIMD1 GNPDA1 GRAP2 GRID2IP GSDMD HCRTR1 HDAC11 ICOS IGFBP1 IGFBP3 INS IRAK2 KATNAL2 KIAA1755 KIF26B KIF6 KRT32 LRRK1 LRRTM4 LYN LYPD3 MACF1 MAOB MASP2 METTL21C MNX1 MORC3 MSI1 MTBP MTIF2 MXD1 NAT8 NMD3 NUP50 OR8D1 PALB2 PCCA PDIA4 PLCL1 PLEKHS1 PLK4 PLOD3 PLPPR3 PLXNA1 PMIS2 PPT1 PREPL PTF1A PXDNL REXO5 RGS22 RLIM RPS6 RRN3 SACK1F SANBR SGO2 SLC12A9 SLC3A1 SLC4A5 SLC9A8 SPATA2 SSH1 STAMBP TAOK2 TASOR2 TECTA TFR2 TGFB1 TMEM235 TNS3 TPP2 TRPM1 TTN USP49 VPS35L ZC3H15 ZFP1 ZNF226 ZNF383 ZNF527 ZNF574 ZNF853 ZP2

Column: 41598_2021_86200_MOESM2_ESM.xlsx-Cat_Exome41_-_felCat_Fcat22728-Gene_Names_1
Caption: with a range of 76 × to 458 × (Supplementary Table 2, Supplementary Data **S1**)  Supplementary Information 2
Genes (144): AAK1 AARS1 ABCA13 ADCY1 ADIG ADORA2A AKAP13 AKT3 ALMS1 ANKRD16 ATP6V1B1 AZGP1 BCKDHB BCO1 BIRC5 CABCOCO1 CACNA1E CAP1 CAPN12 CCDC102B CCT7 CDH19 CFAP97 CIT CITED2 CNNM3 COBLL1 COL14A1 CSRNP1 CTLA4 DENND2A DOP1B DRAM2 EARS2 EEF2K EFCAB14 EGR4 EPM2A ETAA1 EVC2 EYA2 FAM3A FBLN2 FBXO48 FCGBP FGD5 FGF13 FSD2 FSHR FSIP2 FZD8 GAB3 GGN GIMD1 GNPDA1 GRAP2 GRID2IP GSDMD HCRTR1 HDAC11 ICOS IGFBP3 INS IRAK2 KATNAL2 KIAA1210 KIAA1614 KIAA1755 KIF26B KIF6 KRT32 LRATD2 LRRK1 LRRTM4 LYN LYPD3 MACF1 MAOB MAP3K20 MASP2 METTL21C MN1 MNX1 MORC3 MPV17L MSI1 MTBP MTIF2 MXD1 NAT8 NUP50 PALB2 PCCA PDIA4 PGPEP1L PLCL1 PLEKHS1 PLK4 PLOD3 PLPPR3 PLXNA1 POP5 PPT1 PREPL PTF1A PWWP3B PXDNL REXO5 RGS22 RGS6 RLIM RPS27A RPS6 RRN3 RYR1 SACK1F SANBR SGO2 SLC12A9 SLC4A5 SLC9A8 SPATA2 SPECC1L SSH1 STAMBP STON1 TAOK2 TASOR2 TFR2 TGFB1 TMEM235 TMEM70 TNP2 TNS3 TPP2 TRPM1 TTC3 TTN USP49 ZC3H15 ZFP1 ZNF527 ZNF574 ZNF853

Column: 41598_2021_86200_MOESM2_ESM.xlsx-CatExome40E98_-_Fcat20382-Gene_Names
Caption: with a range of 76 × to 458 × (Supplementary Table 2, Supplementary Data **S1**)  Supplementary Information 2
Genes (226): ABCA8 ABCA9 ABCB1 ABLIM1 ACE ACKR2 ADAMTS3 ADCK5 ADCY2 ADRB1 ALPI AMER2 ANKAR ANKRD24 AOC1 APC APC2 ARHGAP19 ARK2C ASNSD1 BBS9 BECN1 BLTP3B BPIFB6 BPTF BSN C1RL CCDC80 CCNDBP1 CCR7 CDHR4 CDIPT CELSR3 CENATAC CFAP119 CFAP58 CHKA CHRNA3 CHRNA9 CHRND CLCN3 CNGB1 CNTROB COQ3 CPD CREB3L3 CRTAC1 CSAD CSE1L CTDNEP1 CTIF DCAF11 DDX39B DGKQ DHX37 DIP2B DNAH3 DNAH5 DNAI7 DRC7 EBF3 EFEMP1 ELP5 EPPK1 ERO1B ESCO2 FARSB FASTK FBN3 FBRSL1 FBXW10B FDFT1 FGF3 FMN2 FOXJ2 FTSJ3 GABRB1 GCA GJA8 GLMP GNL2 GOLGA2 GRAMD2B HELQ HELZ HMCN1 HMCN2 HPD HRH4 HSPBAP1 HTRA3 IFIH1 IFT80 IGF2BP1 IHO1 IKZF1 INPP1 INPP4A INTS1 IRAK1BP1 ITGAE JSRP1 KIAA1958 KIF19 KIF20B KIFC3 KNL1 KRT25 KRT71 KY LAMA1 LETMD1 LPIN2 LRRC8B LTN1 MAP4K1 MAPK13 MFHAS1 MINDY4B MKRN1 MMP17 MMP9 MPP2 MRPS35 MYOM3 MYPOP N4BP2 NAGLU NEFH NHLRC2 NHSL3 NKD1 NLRP5 NOC4L NRCAM NRM NSUN7 NUCLEOLIN NUP153 OASL OSTM1 OTOL1 OVGP1 PARP14 PCOLCE PDCD11 PIEZO2 PIPOX PISD PKHD1 PLEC PLEKHM1 PLIN3 PLK2 PLOD2 PLXNA2 POLR1E PPP1R15A PREX1 PROSER3 PSEN2 PVRIG PYROXD2 RASIP1 REST RETREG3 RXRG RYR1 SAMD14 SAMD7 SAXO5 SBF1 SC5D SDK1 SEC22A SEC63 SEMA5B SERPINB13 SETBP1 SETD1A SETD1B SEZ6L2 SGO1 SH3BP2 SH3TC1 SIRPA SIRT6 SLC13A4 SLC35D3 SLC5A8 SMCHD1 SNAPC2 SOST SPSB1 SRCAP STOML1 SYT6 TAF4B TDRD12 TFR2 TGM7 TICAM1 TLE6 TLR1 TMEM182 TNKS2 TNS3 TRIM42 TTLL3 TTN UBR1 ULK1 URI1 UROD USP44 VPS53 WDFY4 WDR82 WDR87 YLPM1 ZAN ZFHX3 ZNF358 ZNF628 ZNF629 ZNF697

Column: 41598_2021_86200_MOESM2_ESM.xlsx-CatExome40E98_-_Fcat20382-Gene_Names_1
Caption: with a range of 76 × to 458 × (Supplementary Table 2, Supplementary Data **S1**)  Supplementary Information 2
Genes (224): ABCA8 ABCA9 ABCB1 ABLIM1 ACE ACKR2 ADAMTS3 ADCK5 ADCY2 ADGRG5 ADRB1 AMER2 AMH ANKAR AOC1 AOC2 APC APC2 ARHGAP21 ARK2C ASNSD1 ATP2C2 BBS9 BECN1 BLTP3B BPIFB6 BPTF BSN CCDC80 CCNDBP1 CCR7 CDIPT CENATAC CFAP119 CFAP58 CHKA CHRNA3 CHRNA9 CHRND CLCN3 CNTROB COQ3 CPD CRTAC1 CSAD CSE1L CTDNEP1 CTIF CYP4F22 DCAF11 DDX39B DGKQ DHX37 DIP2B DNAH3 DNAH5 DNAI7 DRC7 EBF3 EFCAB3 EFEMP1 ELP5 EPB42 EPPK1 ESCO2 FASTK FBN3 FBRSL1 FDFT1 FGF3 FMN2 FOXJ2 FTSJ3 GABRB1 GCA GJA8 GLMP GNL2 GRAMD2B HELQ HELZ HMCN1 HMCN2 HPD HRH4 HSPBAP1 HTRA3 IFIH1 IFT80 IHO1 IKZF1 INPP1 INPP4A INTS1 IRAK1BP1 ITGAE KIF19 KIF20B KIFC3 KNL1 KRT25 KRT74 KY LAMA1 LETMD1 LPIN2 LRRC8B LTN1 MAP4K1 MAPK13 MFHAS1 MINDY4B MKRN1 MMP17 MMP9 MPP2 MRPS35 MTNAP1 MYOM3 MYPOP N4BP2 NAGLU NEFH NHLRC2 NHSL3 NKD1 NLRP5 NOC4L NRCAM NRM NSUN7 NUCLEOLIN NUP153 OASL OR4C46 OSGEPL1 OSTM1 OTOL1 OVGP1 PARP14 PCOLCE PDCD11 PIEZO2 PIPOX PISD PKHD1 PLEC PLEKHM1 PLIN3 PLOD2 PLXNA2 POLR1E PPP1R15A PREX1 PROSER3 PSEN2 PVRIG PYROXD2 RASIP1 REST RETREG3 RXRG RYR1 SAMD14 SAMD7 SAXO5 SBF1 SC5D SDK1 SEC22A SEC63 SEMA5B SERPINB13 SETBP1 SETD1A SETDB2 SEZ6L2 SGO1 SH3BP2 SH3TC1 SLC13A4 SLC14A2 SLC26A6 SLC35D3 SLC5A8 SMCHD1 SNAPC2 SNED1 SOST SPSB1 STOML1 SUGP2 SYT6 TAAR6 TAF4B TFR2 TGM7 TICAM1 TLE6 TLR1 TLR6 TMEM176A TMEM182 TNKS2 TNS3 TRIM42 TTN UBA7 UBR1 ULK1 UQCR10 URI1 UROD USP44 VPS53 WDFY4 WDR82 WDR87 YLPM1 ZAN ZFHX3 ZNF573 ZNF628 ZNF629
